Paper: PMC5431233
Gene lists read by software from the paper's tables and supplementary files (Rummagene). Names were converted to human gene symbols, whatever the organism studied; row order is not kept.

Column: JCMM-21-1237-s002.xlsx-ST1-Unnamed_2
Caption: Table S1 List of primers used for NGS. Table S2 Deletions and insertions found in AML‐M0 btasts and/or T2‐ALL blasts by CGH array. Table S3 Variants found in AML‐M0 blasts, T2‐ALL blasts and CD34+ cells by NGS  Click here for additional data file
Genes (32): ASXL1, CTNND2, CXCR4, DACT2, EPHA10, EZH2, GGT1, HCFC1, IRS4, JAK1, JAK3, LRTM2, MSRB2, MYO1D, NCAN, NR2F2, NRF1, OPRD1, PCDHAC1, PCNX2, PHF6, PPP2R2B, PTPN13, SAP130, SLCO4C1, SPEG, STAT5B, SUDS3, SULF1, TET2, URB1, VEPH1

Column: JCMM-21-1237-s002.xlsx-ST3-Unnamed_9
Genes (20): ASXL1, CTNND2, EPHA10, EZH2, GGT1, HCFC1, IRS4, JAK1, JAK3, MSRB2, MYO1D, NOTCH1, NRF1, OPRD1, PCNX2, PHF6, PTPN13, SAP130, SUDS3, TET2
